Gene lists read by software from the paper's tables and supplementary files (Rummagene). Names were converted to human gene symbols, whatever the organism studied; row order is not kept.

Genes (6): B3GAT1, KIR2DS1, KIR3DL1, KLRC1, KLRD1, NCAM1
Column: BLOODA_ADV-2025-016509-mmc1.pdf-0-Unnamed_0

Paper: PMC12870763
